Gene lists read by software from the paper's tables and supplementary files (Rummagene). Names were converted to human gene symbols, whatever the organism studied; row order is not kept.

Genes (17): MT-ND3, MT-CO2, PPARGC1A, MT-ND4L, MT-ND6, MT-ND4, MT-ND5, MT-CO1, MT-ATP8, UQCRC2, NDUFA9, MT-ATP6, MT-ND1, POU5F1, MT-CO3, SOX2, MT-ND2
Column: 13046_2023_2931_MOESM1_ESM.pdf-7-Gene

Paper: PMC10821268
